Paper: PMC6300665
Gene lists read by software from the paper's tables and supplementary files (Rummagene). Names were converted to human gene symbols, whatever the organism studied; row order is not kept.

Column: 41467_2018_7387_MOESM3_ESM.xlsx-1f-Unnamed_1
Caption: data underlying all figures are provided in as a Source Data file (Supplementary Data **1**)  Supplementary Data 1
Genes (5): ARG1, IL12B, IL6, NOS2, PDGFB

Column: 41467_2018_7387_MOESM3_ESM.xlsx-S6a-Unnamed_5
Caption: data underlying all figures are provided in as a Source Data file (Supplementary Data **1**)  Supplementary Data 1
Genes (12): C12orf57, C2, C3, C4A, C5, C6, C7, C9, CD80, DIO2, ENPP3, NDUFA2
